Paper: PMC9208139
Source: Rummagene, which extracts columns of genes from supplementary tables. Genes are given as human symbols even where the study used another organism, and not in the table's order.

Column: 12974_2022_Article_2518.nxml--Gene
Caption: cDNA Synthesis Kit (Roche, Basel, Switzerland) was used to synthesize cDNA from total RNA (**1**)  Gene primers tested in comparative RT-PCR experimentsAplnBeta-III-tubulinGFAPIL-1 betaIL-4IL-10TNF-alphaGAPDH
Genes (5): GAPDH, GFAP, IL10, IL4, TNF
